Paper: PMC11585558 (part 3 of 7)
Gene lists read by software from the paper's tables and supplementary files (Rummagene). Names were converted to human gene symbols, whatever the organism studied; row order is not kept.

Column: 41467_2024_54547_MOESM10_ESM.xlsx-LFSMBP-Nuclei-Merged-Clone1_n
Genes (1365): AAMP, ABCB8, ABTB3, ACADM, ACAP3, ACOT12, ACOT13, ACOXL, ACSM6, ACSS2, ACTC1, ACTR10, ACVR1C, ACYP1, ADAM11, ADAM18, ADAM29, ADAMTS6, ADCK1, ADCY2, ADCY5, ADCYAP1R1, ADGRA1, ADGRB3, ADGRD2, ADGRE1, ADGRG5, ADGRV1, ADK, ADPRM, ADRM1, AEN, AFDN, AGBL5, AGPAT1, AHSA1, AIRIM, AJAP1, AK4, AKAIN1, AKAP14, AKAP6, ALAD, ALDH1A1, ALDH1A3, ALDH1B1, ALDH1L1, ALG1, ALG2, ALKBH7, AMACR, AMIGO2, ANAPC11, ANKRD24, ANKRD31, ANKRD7, ANKS1B, ANXA11, AOPEP, AP3D1, APBA2, APEX2, APOOL, APP, AQP7, AQP8, ARG2, ARHGAP36, ARID1B, ARK2C, ARL2BP, ARL6IP4, ARL9, ARMC5, ARPP19, ARSD, ARSH, ASAP3, ASB16, ASIC5, ASL, ATAD3B, ATAD3C, ATG4D, ATG9B, ATOX1, ATP2B1, ATP5PD, ATP6V1G1, ATPSCKMT, AURKC, AUTS2, B4GALNT1, B4GALNT2, B4GALT3, BAD, BAG6, BAP1, BARHL1, BARHL2, BCL2, BCL2L14, BCL3, BCL6, BCORL1, BCS1L, BDH1, BEND2, BET1, BIK, BIN3, BIVM, BOC, BPNT1, BRD3OS, BRF1, BRME1, BRPF3, BRWD1, BSN, BTBD6, BTC, BTNL8, C10orf143, C11orf96, C14orf132, C14orf93, C16orf46, C16orf95, C17orf78, C19orf44, C19orf47, C1QTNF12, C2CD2L, C8orf34, CA1, CA2, CABP7, CACNA1H, CACNA2D1, CACNB1, CAGE1, CALCB, CALML4, CALY, CAMTA1, CAND2, CAPN12, CAPN8, CARMIL1, CASKIN1, CASP6, CASZ1, CAVIN1, CBFA2T2, CCDC106, CCDC121, CCDC142, CCDC175, CCDC28B, CCDC61, CCDC8, CCDC85B, CCDC88C, CCER2, CCND2, CCSER1, CCSER2, CD151, CDA, CDC73, CDH15, CDH24, CDIP1, CDIPT, CDK5R2, CDKN1B, CDNF, CEBPG, CELF5, CENPN, CENPO, CEP104, CEP128, CEP15, CEP20, CEP250, CEP72, CERK, CETN2, CFAP210, CFAP298, CFAP418, CGREF1, CHCHD2, CHCT1, CHD5, CHD7, CHGA, CHIA, CHKB, CHRNB2, CHST13, CHST2, CHTF8, CILP, CIMAP3, CISD1, CISD3, CKLF, CLASRP, CLC, CLCN4, CLCN5, CLDND2, CLIC1, CLN8, CLOCK, CLPTM1L, CMSS1, CNIH2, CNOT2, CNPY4, CNTNAP1, COA5, COL24A1, COL25A1, COLQ, COMT, COQ8A, CORO1B, CORO6, CORO7, COTL1, COX17, COX6A1, CPLANE2, CPN1, CPT1C, CREB3, CRHBP, CRIP2, CRPPA, CRYAB, CS, CSKMT, CSMD1, CSNK1E, CSTF2T, CSTF3, CTDP1, CTF1, CTNNA2, CTNND2, CTSA, CTU2, CXXC1, CYB5R1, CYP2D6, CYP2U1, CYP46A1, CYP4V2, CYTH2, CZIB, DACH1, DAGLA, DAPL1, DBNDD1, DCAF13, DCC, DCPS, DCST2, DDT, DDX11, DDX54, DDX55, DEFB124, DEXI, DHRS11, DHX34, DHX37, DIP2C, DMAC2L, DMWD, DNAJA3, DNAJC30, DNAJC6, DNAJC9, DNASE1, DNASE1L1, DOK1, DPCD, DPF1, DPF3, DPH2, DRAP1, DRAXIN, DRC11, DRG1, DSCAM, DSG1, DSTN, DTNA, DUS3L, DUSP19, DUSP2, DYNC1I1, DYRK4, DZANK1, DZIP1, E2F2, E2F8, EBPL, EDAR, EDARADD, EEF1A1, EEF2, EFCAB10, EFCAB5, EFCAB6, EHMT2, EI24, EIF2B5, EIF3C, EIF3D, EIF6, ELAC2, ELOB, ELOF1, EME1, EML5, EMP3, ENOX1, ENPP4, ENTPD2, ENY2, EP400, EPHA5, EPHB2, ERBB3, ERH, ESPN, ESR2, ESRRB, ESS2, EXD2, EXOC3L1, EYA1, FAM133B, FAM178B, FAM186B, FAM20B, FAM25C, FARP2, FASTKD4, FBN2, FBXL14, FBXL16, FBXL19, FBXL6, FBXO4, FBXO45, FCER1A, FECH, FGF14, FGF5, FICD, FIGNL1, FIZ1, FKBP2, FKBP4, FKBPL, FKRP, FLNB, FLVCR1, FNBP1L, FNTB, FOSL2, FOXP2, FRAT1, FREM1, FRMPD1, FRMPD3, FSTL4, FUCA1, FUT7, FUT9, FXN, FZD7, G6PD, GABARAPL2, GABRA2, GABRB3, GABRD, GABRG2, GABRG3, GALNS, GALNTL6, GASK1B, GATM, GCH1, GCKR, GCLM, GDAP1, GFY, GHDC, GIN1, GIT1, GJB7, GLB1L2, GLI2, GLS2, GLT1D1, GLUL, GMEB1, GMNN, GMPR2, GOLGA8H, GOLT1A, GPATCH11, GPC6, GPHN, GPM6A, GPN2, GPR135, GPR157, GPR160, GPR39, GPR68, GPRASP1, GPRC5B, GRAMD1C, GREB1L, GRIA2, GRIA4, GRIK2, GRIN2D, GRK3, GRXCR1, GSE1, GTF3C6, GTPBP1, GUCY2F, H2AC13, H2AC14, H2AC17, H2AC25, H2AC4, H2BC11, H2BC14, H2BC17, H2BC18, H2BC5, H3-3A, H3C2, H4C11, H4C3, H4C5, HACD1, HAPLN3, HARS1, HAS3, HAUS1, HCAR1, HDAC1, HDAC4, HDAC9, HDDC3, HDGF, HEATR6, HECTD3, HEG1, HHIP, HIBADH, HIBCH, HID1, HIGD1C, HIVEP3, HMGB1, HNRNPA2B1, HNRNPH2, HOMER3, HOOK1, HORMAD1, HPX, HRK, HS3ST5, HS6ST2, HSF2, HSF4, HSP90AA1, HSPA14, HSPA1B, HSPA8, HSPB6, HSPH1, HTR1E, HTRA2, HVCN1, IARS1, IDO2, IFI27L1, IGDCC3, IGHMBP2, IGSF11, IGSF8, IGSF9, IKZF3, IL10RB, IL12RB2, IL17RB, IL18BP, IL20RB, IL27RA, IL5RA, IL7R, ILF3, INCA1, INIP, INKA2, INSC, INSYN1, INTS9, IPO9, IQUB, IRAK1BP1, IRF1, IRX3, ISOC1, ITGA7, ITGB3BP, ITPK1, ITPRIP, IYD, JAKMIP1, JAM2, JARID2, JMJD1C, JPH4, KALRN, KBTBD4, KCNAB2, KCNB1, KCNB2, KCNC1, KCNC3, KCNG3, KCNH7, KCNQ5, KCNT2, KCTD2, KDM8, KDSR, KIF1A, KIF23, KIF26A, KIF5A, KIF5C, KIF6, KIRREL2, KL, KLF15, KLF16, KLHL26, KLKB1, KMT2B, KPNA7, KRABD3, KRI1, KRT222, L3MBTL4, LAMTOR5, LAPTM4B, LARS1, LCNL1, LCT, LDHAL6A, LEAP2, LEKR1, LEMD1, LEMD3, LETM1, LHFPL3, LIAT1, LIG1, LLPH, LMNTD1, LMTK3, LNPEP, LONRF2, LPA, LRAT, LRATD1, LRPPRC, LRR1, LRRC45, LRRC46, LRRC53, LRRIQ1, LRRN2, LSM14B, LSM3, LSM5, LTA4H, LTB4R, LUC7L3, LURAP1, LY6G6C, LYPD6B, LYRM7, MACROD2, MAFF, MAFG, MAGED4, MAGIX, MAGOH, MAGOHB, MAMDC2, MAML3, MAN2A2, MAN2B2, MANSC4, MAP4K4, MAPK3, MAPK8IP2, MARCHF6, MAT2B, MATCAP1, MBD3, MCC, MCF2, MCF2L2, MCM3, MCM6, MCRIP2, MDGA1, MDH1B, MED28, MED6, MED9, MEIS2, MEOX2, MESP1, METTL1, METTL25B, METTL27, MGAM, MGAT4C, MGRN1, MIDN, MIEF2, MIOS, MIOX, MIS18A, MKRN2OS, MKS1, MLH3, MLLT10, MMRN2, MNAT1, MNS1, MOAP1, MOB1A, MOB4, MOK, MORN5, MPG, MPI, MRPL22, MRPL23, MRPL39, MRPL44, MRPS12, MRPS2, MRPS28, MRPS7, MSH6, MSI2, MSMP, MSTN, MT-CO3, MT-ND6, MTA1, MTMR4, MUC7, MVD, MVK, MYBPC1, MYH14, MYH15, MYL5, MYLK2, MYLK4, MYO16, MYOCD, MYSM1, NAA11, NACAD, NAF1, NALF1, NAP1L3, NAT14, NAT16, NBPF20, NCAM1, NCOR2, NDOR1, NDST3, NDUFA13, NDUFAB1, NDUFAF6, NDUFC2, NDUFC2-KCTD14, NDUFS7, NECAB1, NEDD8, NEFH, NEGR1, NEK10, NELFB, NEMP2, NFATC1, NFIB, NFIX, NFKBIL1, NFS1, NGDN, NGEF, NIP7, NIPA1, NKIRAS1, NKIRAS2, NLGN1, NLRP11, NODAL, NOL6, NOMO1, NOP2, NOP53, NOSIP, NOVA1, NPB, NPHS1, NPIPA2, NPIPB15, NR2C2AP, NRBF2, NRCAM, NRG1, NRG3, NRG4, NRXN1, NT5M, NTPCR, NTRK3, NUB1, NUCB2, NUDT1, NUDT10, NUDT19, NUDT6, NXPH2, OCRL, OGA, OLFM3, ONECUT2, OPCML, OR11H12, ORC4, OSBP2, OSGEP, OSTM1, OTUD7B, OTX1, OVCH1, P2RY11, PACSIN2, PALM3, PANK3, PANK4, PANX1, PAPOLA, PAQR6, PARD6B, PARP2, PARP3, PASD1, PASK, PAX5, PAX6, PCBP3, PCDH11X, PCDHA1, PCDHB4, PCIF1, PCNA, PCNT, PCSK4, PCYOX1L, PCYT2, PDC, PDCD2L, PDCL, PDCL3, PDE1C, PDE4D, PDE5A, PDE6C, PDE6G, PDLIM1, PDLIM3, PDXDC1, PDZD4, PDZD7, PET117, PEX13, PEX19, PGAM1, PGK1, PHACTR1, PHF3, PHLDA3, PHOSPHO2, PIGH, PIGP, PIK3C2B, PIP4P1, PITPNM2, PLA2G12B, PLA2G15, PLAAT5, PLAG1, PLCH1, PLCH2, PLEKHG7, PLEKHH1, PLET1, PLGLB1, PLIN5, PLP2, PLXNA1, PMVK, PNCK, PNMA1, PNMA2, PNMA8A, POLE4, POLR2I, POLR3C, POLR3D, POLR3K, POMK, POMP, POU2F3, PPDPF, PPEF1, PPFIA2, PPFIA4, PPIAL4G, PPIF, PPM1A, PPM1E, PPP1CA, PPP1R10, PPP1R14B, PPP1R3A, PPP1R7, PPP1R9A, PPP2R2C, PPP2R5B, PQBP1, PRAME, PRELID1, PRICKLE4, PRKACB, PRKCG, PRKX, PRLR, PROM1, PRORP, PRPF4, PRPSAP1, PRR7, PRRT2, PRRX2, PRSS37, PRX, PSD4, PSEN2, PSMB2, PSMB4, PSMC3IP, PSMD11, PSMD8, PTCD2, PTCH1, PTCH2, PTP4A1, PTPRD, PTPRK, PTPRN, PTPRN2, PTTG1, PUDP, PURG, PVR, PXMP4, PYCR1, QTRT2, RAB39B, RAB3D, RAB3IP, RAB40A, RAB5B, RABGGTB, RAD51, RAD54L, RADX, RALGAPA1, RALGAPA2, RALYL, RAP1GAP2, RAPGEF6, RAPGEFL1, RASL10B, RBBP4, RBBP8, RBFOX3, RBM11, RBM22, RBM26, RBM3, RBM33, RBM38, RBM44, RBMY1J, RBX1, RCE1, RCN1, RDH14, REC114, REEP4, RELL2, RELN, RERE, RFC5, RFESD, RFLNA, RFX7, RHPN1, RIBC1, RIC3, RIMS2, RIPK2, RMC1, RNASEH1, RNF112, RNF182, RNF212B, RNF220, RNF31, RNF5, RNMT, ROGDI, ROR1, RORB, RPE65, RPEL1, RPL10, RPL10A, RPL13, RPL17, RPL18, RPL18A, RPL21, RPL22, RPL23, RPL24, RPL28, RPL30, RPL37A, RPL38, RPL3L, RPL8, RPLP0, RPLP1, RPP14, RPP25L, RPP40, RPS10-NUDT3, RPS16, RPS19, RPS23, RPS24, RPS27, RPS27A, RPS29, RPS5, RPS6KA5, RPS6KL1, RPS7, RPS8, RPS9, RPUSD4, RRAD, RRM1, RRN3, RSBN1, RSL1D1, RSRC1, RTEL1, RTN4IP1, RUSF1, SALL2, SAPCD2, SCD, SCG3, SCGB1D2, SCGB3A2, SCN11A, SCN9A, SDK2, SEL1L, SEL1L3, SELENOK, SEMA4B, SEMA6A, SEMA6C, SEMA6D, SEPTIN1, SEPTIN3, SERPINF2, SETBP1, SETD1A, SEZ6L, SFXN2, SGCD, SGPP1, SGPP2, SH3BGR, SHCBP1L, SHROOM2, SHTN1, SIK3, SIPA1L3, SIRT4, SIVA1, SKI, SLA2, SLBP, SLC10A1, SLC12A1, SLC12A5, SLC13A3, SLC17A6, SLC22A3, SLC25A11, SLC25A15, SLC25A18, SLC25A38, SLC26A7, SLC27A6, SLC29A4, SLC2A3, SLC35D1, SLC35F2, SLC35G5, SLC39A12, SLC39A6, SLC41A3, SLC45A1, SLC4A11, SLC51A, SLC61A1, SLC66A2, SLC6A11, SLC7A14, SLC7A2, SLCO5A1, SLIT2, SMAGP, SMC6, SMIM17, SMIM19, SMKR1, SMOX, SMPD2, SMR3B, SNAPC5, SNCB, SNRNP35, SNRNP70, SNRPA, SNRPB, SNRPD1, SNX16, SNX32, SORCS2, SORD, SPACDR, SPATA2, SPATA24, SPATA25, SPATA2L, SPATA32, SPESP1, SPINK5, SPINK9, SPINT2, SPMIP11, SPOCK2, SPRING1, SPRR1A, SRCIN1, SRRD, SRRM4, SRSF5, SRSF9, SSBP2, SSH3, ST6GALNAC4, ST8SIA1, STAG1, STEAP1B, STK26, STXBP5L, SULT4A1, SUPT4H1, SURF1, SURF2, SUSD5, SVOP, SYNDIG1, SYNE2, SYT1, SYT13, SYT14, SYT16, SYT2, SYT9, SYTL3, TAC1, TACR3, TAF4, TAF6, TAF7L, TAFA5, TARBP1, TARBP2, TAS1R1, TAS2R5, TASP1, TATDN2, TBC1D3F, TEAD2, TEC, TEDC2, TENM3, TERT, TEX15, TFAP2A, TFAP4, TFDP2, THEM6, THNSL1, THOC6, TIMM50, TJP3, TLL2, TLR5, TM4SF20, TMBIM1, TMEM101, TMEM108, TMEM126A, TMEM130, TMEM14C, TMEM17, TMEM170B, TMEM179, TMEM187, TMEM196, TMEM198, TMEM203, TMEM214, TMEM229B, TMEM234, TMEM25, TMEM60, TMEM63C, TMEM86B, TMEM8B, TMEM94, TNFRSF12A, TNFRSF13B, TNFRSF8, TNIP2, TNNC2, TOM1L1, TOMM7, TP53INP2, TP53TG3D, TPBGL, TPH1, TPO, TPPP3, TPRKB, TRAF4, TRAPPC1, TRAPPC13, TRHDE, TRIAP1, TRIB3, TRIM17, TRIM2, TRIM24, TRIM29, TRIM32, TRIM54, TRIM71, TRIO, TRIOBP, TRIP13, TRMT1, TRMT6, TRPC3, TRPM3, TRPV5, TSFM, TSLIG3B, TSPAN11, TSPAN12, TSPAN17, TSPAN31, TSPAN33, TSPAN7, TSPY2, TSSC4, TSSK6, TTC28, TTC36, TTLL10, TUBB4A, TUBB8, TUFT1, TXNRD1, TXNRD3, TYRO3, TYW2, TZMP1, UAP1L1, UBB, UBE2D4, UBXN1, UFD1, UGT2B7, UHRF2, UNC13A, UNC79, UPK2, UQCRB, USP19, USP30, USP50, VARS2, VAX2, VBP1, VCF1, VEGFA, VIL1, VPS51, VPS72, VRK1, VSNL1, VSTM2A, VWA3A, WDHD1, WDR20, WDR4, WDR45, WDR49, WDR5B, WDR77, WDTC1, WIPF3, WNT11, WNT5B, WRAP53, WSB2, XKR8, XPNPEP1, XTBD1, YIF1A, YIPF7, YPEL1, YPEL4, YTHDF1, YTHDF2, ZBTB20, ZBTB22, ZBTB6, ZBTB7A, ZC3H12C, ZC3H13, ZC3HC1, ZDHHC4, ZFP3, ZGPAT, ZHX1, ZIC1, ZMAT1, ZMAT2, ZMYM6, ZMYND10, ZMYND19, ZNF175, ZNF211, ZNF215, ZNF219, ZNF221, ZNF256, ZNF273, ZNF280B, ZNF292, ZNF296, ZNF3, ZNF311, ZNF35, ZNF358, ZNF385C, ZNF395, ZNF404, ZNF417, ZNF426, ZNF454, ZNF488, ZNF524, ZNF525, ZNF536, ZNF544, ZNF558, ZNF574, ZNF579, ZNF589, ZNF598, ZNF614, ZNF615, ZNF644, ZNF675, ZNF696, ZNF704, ZNF707, ZNF738, ZNF768, ZNF775, ZNF785, ZNF787, ZNF804A, ZNF805, ZNF808, ZNF852, ZNF865, ZRANB2, ZSCAN32, ZXDA

Column: 41467_2024_54547_MOESM10_ESM.xlsx-LFSMBP-Nuclei-Merged-Clone3_n
Genes (1846): ABCA2, ABCA5, ABCB9, ABI2, ABL2, ABTB1, ABTB2, ABTB3, ACACA, ACAD9, ACAP2, ACBD6, ACKR3, ACTL6B, ACTR3, ACTR3B, ACVR2A, ADAM22, ADAM23, ADAMTS1, ADAMTS6, ADGRA3, ADGRB3, ADGRG1, ADGRL3, ADGRV1, ADK, AFDN, AFF4, AFG2A, AFG3L2, AGAP1, AGAP4, AGBL3, AGBL4, AGO3, AGPAT3, AGPAT4, AGPAT5, AGTPBP1, AHCTF1, AHCYL2, AHDC1, AHI1, AIM2, AK2, AK3, AK9, AKAP13, AKAP6, AKT3, ALDH1A3, ALDH7A1, ALG5, ALK, AMER2, AMH, ANAPC1, ANAPC10, ANAPC7, ANGPTL2, ANK2, ANKIB1, ANKRD13C, ANKRD17, ANKRD36, ANKRD36C, ANKRD50, ANKS1B, ANKUB1, ANLN, ANP32A, ANTXR2, AOPEP, AP3B1, AP4M1, APBA2, APC, APC2, API5, APIP, APOLD1, APP, APTX, ARB2A, ARGLU1, ARHGAP11A, ARHGAP11B, ARHGAP12, ARHGAP21, ARHGAP24, ARHGAP32, ARHGAP36, ARHGEF10L, ARHGEF2, ARHGEF26, ARHGEF7, ARHGEF9, ARID2, ARID4B, ARIH1, ARK2C, ARL15, ARL17A, ARL17B, ARMC1, ARMC10, ARMC8, ARMCX4, ARMH3, ARNT, ARRDC3, ARSG, ASAP2, ASH1L, ASNS, ASPH, ASPM, ASXL1, ASXL2, ASXL3, ATAD2, ATAD5, ATCAY, ATF6, ATF7IP, ATG10, ATG5, ATL1, ATL2, ATM, ATP11B, ATP11C, ATP13A3, ATP1B3, ATP2B1, ATP2C1, ATP5MC2, ATP5ME, ATP5PF, ATP8A1, ATR, ATXN10, ATXN7L3B, AUH, AUTS2, AVL9, BABAM2, BAIAP2, BARD1, BASP1, BAZ1A, BBX, BCHE, BCKDHB, BCL11A, BCL2, BCL2L13, BCL6, BCLAF1, BEND7, BEX4, BID, BIRC6, BLTP1, BMPER, BMPR1A, BNC2, BOC, BPTF, BRAF, BRD1, BRD2, BRD9, BRIP1, BRSK1, BTAF1, BTBD9, BTG3, BUB1B, BUB3, C11orf58, C19orf25, C1GALT1, C1orf21, C21orf58, CACHD1, CACNA1B, CACNA2D1, CACNG2, CACUL1, CADM1, CALCOCO1, CAMK2D, CAMTA1, CAND1, CARMIL1, CARNMT1, CASD1, CASK, CASP2, CBFA2T2, CBFA2T3, CBR4, CBX3, CBX5, CCAR1, CCDC136, CCDC138, CCDC14, CCDC158, CCDC171, CCDC18, CCDC191, CCDC34, CCDC77, CCDC88A, CCM2, CCNB1, CCND2, CCNG2, CCNI, CCNJL, CCNL1, CCS, CCSER1, CCSER2, CCT5, CD46, CD47, CD99L2, CDC25C, CDCA2, CDCA3, CDCA7L, CDH10, CDH12, CDH2, CDH22, CDH7, CDHR1, CDHR3, CDIN1, CDK1, CDK13, CDK14, CDK17, CDK19, CDK5RAP2, CDK5RAP3, CDK6, CDK8, CDKAL1, CEBPZ, CECR2, CELF1, CELF4, CENPC, CENPE, CENPF, CENPK, CENPM, CENPV, CEP112, CEP152, CEP164, CEP170, CEP192, CEP295, CEP350, CEP44, CEP57, CEP70, CEP83, CEP85L, CEP89, CEP95, CEP97, CERKL, CERS5, CFAP20DC, CFAP299, CFAP300, CFAP44, CFAP61, CFAP97, CHCHD3, CHD4, CHD6, CHD7, CHD8, CHN1, CIP2A, CIT, CKAP5, CLASP1, CLASP2, CLCN3, CLDN11, CLIP2, CLK1, CLNS1A, CLSTN1, CLVS1, CLVS2, CMC1, CMIP, CMSS1, CNIH3, CNKSR2, CNOT4, CNOT6, CNPY1, CNTLN, CNTN1, CNTN3, CNTNAP5, COA1, COG5, COL21A1, COL25A1, COL28A1, COLGALT2, COMMD10, COMMD7, COP1, COPS6, CORO2B, CPAP, CPE, CPLANE1, CPM, CPQ, CPSF3, CPSF6, CPSF7, CRACD, CRACR2B, CRADD, CRB1, CREB1, CREBBP, CREBRF, CREBZF, CRHR1, CRLS1, CRMP1, CRPPA, CRYBG3, CSDE1, CSE1L, CSMD1, CSNK1A1, CSNK1G3, CSNK2A1, CTDSPL2, CTIF, CTNNA2, CTNNA3, CTNND1, CTNND2, CUX1, CWC27, CWF19L2, CYB5R4, CYP39A1, CYYR1, DAAM1, DAB1, DACH1, DACH2, DAP, DBF4, DBN1, DCAF10, DCAF16, DCAF7, DCAKD, DCBLD2, DCC, DCDC1, DCLK1, DCLK2, DCP2, DCTN4, DCUN1D2, DCUN1D4, DCXR, DDX1, DDX10, DDX18, DDX31, DDX6, DEK, DENND2A, DENND4A, DENND4C, DENR, DGCR8, DHRSX, DHX15, DHX34, DHX36, DHX9, DIAPH3, DIDO1, DIP2A, DIP2C, DIPK2A, DIS3L2, DLD, DLEU7, DLGAP1, DLGAP4, DMTF1, DMXL2, DNAH14, DNAH5, DNAJC13, DNAJC19, DNAJC24, DNAJC5, DOCK7, DOP1A, DOT1L, DPF3, DPH6, DPP6, DPP7, DPY19L1, DPY19L2, DPY19L3, DPY30, DRC11, DRC8, DRD2, DSCAM, DST, DTL, DTNA, DTNB, DTWD1, DTX3, DUSP16, DYNC1I1, DYNC2H1, DYNC2I1, DYNC2LI1, DYRK1A, E2F5, E2F7, EBF1, EBF3, ECD, ECT2, EDA, EEA1, EFCAB7, EFNA5, EHMT1, EIF2A, EIF2B3, EIF2S3, EIF3K, EIF4A2, EIF4B, ELAVL2, ELAVL3, ELAVL4, ELF2, ELMOD2, ELP1, ELP3, ELP4, EMD, EMSY, ENAH, ENO2, ENOX1, ENSA, EP400, EPB41, EPB41L4A, EPB41L4B, EPB41L5, EPC1, EPC2, EPHA3, EPHA7, EPHX2, EPS15, ERBB4, ERBIN, ERC1, ERC2, ERCC1, ERCC6L2, ERGIC2, ERI3, ERICH1, ESR2, ESRRB, ESRRG, ESYT2, ETFDH, ETNK1, ETV6, EWSR1, EXOC1, EXOC4, EXOC6B, EXOC7, EYA1, EYA3, EYS, EZH2, FADS2, FAF1, FAM120C, FAM13A, FAM13B, FAM168A, FAM168B, FAM171A1, FAM174B, FAM184A, FAM193A, FAM204A, FAM228B, FANCB, FANCL, FAP, FAR2, FARS2, FARSB, FAT3, FAT4, FAU, FBXL4, FBXL5, FBXO11, FBXO28, FBXO42, FBXW2, FBXW4, FBXW7, FDFT1, FDPS, FER, FGF14, FGF2, FGGY, FHOD3, FILIP1L, FIP1L1, FKTN, FLNA, FMN2, FMNL3, FN3KRP, FNBP1L, FNBP4, FNDC3A, FOCAD, FOXJ3, FOXP2, FOXS1, FREM1, FRMD4B, FRMD5, FRRS1L, FRYL, FSTL4, FUBP1, FUT9, FXR1, FYN, FZD3, G3BP1, GAB1, GABRA2, GABRB2, GABRB3, GABRG1, GALNT1, GALNT11, GALNT13, GANAB, GAP43, GAS2, GAS2L3, GASK1B, GBF1, GCFC2, GCNT2, GDI1, GDI2, GET1, GFRA1, GGCT, GGT7, GIGYF1, GIGYF2, GKAP1, GLCE, GLI2, GLI3, GLMN, GLO1, GLRB, GLYATL2, GMPR, GMPS, GNAI1, GNAS, GNB1, GNG4, GNPAT, GOLIM4, GOLM1, GOPC, GPBP1, GPC5, GPCPD1, GPHN, GPM6A, GPM6B, GPR137C, GPR173, GPR85, GPSM2, GREB1, GREB1L, GRIA2, GRIA4, GRID2, GRIK2, GRIK5, GRIN2A, GRIN2C, GRK3, GSE1, GSK3B, GSR, GSTP1, GTF2F2, GTF2H2C, GTF2I, GTF3C2, GTPBP10, GUSB, H1-3, H2AZ1, H2AZ2, HACD3, HACE1, HAPSTR1, HAT1, HBS1L, HCAR1, HCN1, HDAC2, HDAC4, HDAC8, HDAC9, HEATR5B, HECTD2, HECW2, HELLS, HERC2, HERC4, HES6, HGSNAT, HHAT, HHIP, HIBADH, HIVEP2, HIVEP3, HLTF, HMGB1, HMGCLL1, HMGCS1, HMGN1, HMGN2, HMGN3, HNRNPA1, HNRNPA2B1, HNRNPA3, HNRNPD, HNRNPDL, HNRNPK, HNRNPLL, HNRNPM, HNRNPR, HNRNPU, HP1BP3, HS2ST1, HS3ST5, HS6ST3, HSD11B2, HSP90B1, HSPA9, HSPD1, HTT, HUWE1, HYCC1, IFRD1, IFT74, IFT88, IGF1R, IGF2BP3, IGFBPL1, IGSF11, IMMP1L, IMMP2L, ING5, INO80D, INPP4B, INSIG2, INSM1, INTS6, INTS7, INTU, IP6K2, IRAK1BP1, IREB2, IRS1, ITGA6, ITGB8, IVNS1ABP, JAKMIP2, JAM3, JARID2, KALRN, KANSL1, KANSL1L, KAT6B, KATNAL1, KATNBL1, KBTBD2, KCNB2, KCND2, KCND3, KCNH7, KCNH8, KCNIP4, KCNJ12, KCNJ6, KCNQ2, KCNT2, KCTD3, KCTD7, KDM1A, KDM3B, KDM5A, KDM6A, KHDRBS3, KIAA0232, KIAA0825, KIAA1328, KIAA1549, KIAA1549L, KIAA1958, KIF11, KIF14, KIF16B, KIF18A, KIF1B, KIF20B, KIF21A, KIF27, KIF5B, KIF5C, KIFC1, KLHDC10, KLHL13, KLHL23, KLHL24, KLHL29, KLHL4, KLHL7, KMT2A, KMT2C, KMT2E, KMT5B, KNL1, KNOP1, KPNA3, KPNA5, KPNB1, KSR2, L3MBTL4, LANCL2, LAP3, LARGE1, LARP1, LARP1B, LBR, LCOR, LCORL, LDAH, LDHB, LEPR, LHFPL3, LIN9, LMBR1, LMNA, LMNB1, LMO3, LMO7, LNPK, LPAR2, LPCAT4, LPP, LRBA, LRCH1, LRCH3, LRIG2, LRP12, LRPPRC, LRRC37A3, LRRC49, LRRC58, LRRK1, LRRTM3, LTN1, LUC7L, LYPLAL1, LYST, MAB21L1, MACO1, MACROD2, MAGED1, MAGED2, MAGEF1, MAGI1, MAGI3, MALT1, MAML1, MAML3, MAN2A1, MAP1B, MAP2, MAP2K3, MAP2K5, MAP2K6, MAP3K20, MAP3K7, MAP4K4, MAP6, MAPK10, MAPK14, MAPK1IP1L, MAPK6, MAPK8, MAPKAPK5, MAPKBP1, MARCHF1, MARCHF6, MARCHF7, MARCKS, MARCKSL1, MARK1, MAST1, MAST2, MATCAP2, MATR3, MBNL2, MBTD1, MCC, MCCC1, MCCC2, MCM2, MCM7, MCUB, MDFIC, MDGA1, MDK, MDM2, MDM4, MDN1, ME2, ME3, MECP2, MED10, MED14, MEGF8, MEGF9, MEIS1, MEIS2, MEIS3, MET, METAP1D, METAP2, METTL26, METTL3, MFF, MGA, MGAT4C, MGLL, MGMT, MICAL1, MID1, MIMS2, MIPOL1, MKI67, MKLN1, MKRN3, MLEC, MLF2, MLLT10, MLLT3, MMP16, MMS22L, MORC3, MORF4L2, MPDZ, MPHOSPH8, MPHOSPH9, MRAP2, MRNIP, MRPL1, MRPL4, MRPL48, MRPL57, MRPS27, MRPS5, MSANTD2, MSANTD4, MSH2, MSI1, MSI2, MSL2, MSRA, MT-CYB, MTCL2, MTERF2, MTF2, MTHFD2L, MTM1, MTMR7, MTPN, MTREX, MTRR, MTX2, MXI1, MYCN, MYEF2, MYL6, MYO16, MYO1E, MYRIP, MZF1, NAA15, NAA16, NAA25, NAA35, NAA38, NAA50, NAALADL2, NACA, NAIP, NAPEPLD, NASP, NAV2, NBEA, NBPF1, NBPF12, NCAM1, NCAPG, NCAPG2, NCK1, NCOA1, NCOA2, NCOA5, NCOR1, NDC1, NDFIP1, NDST3, NDST4, NDUFA10, NDUFAF6, NDUFS1, NDUFV2, NECTIN3, NEDD4L, NEGR1, NEK11, NELFCD, NELL2, NEMP1, NEO1, NFASC, NFE2L3, NFIA, NFIB, NFIC, NFIX, NFX1, NFXL1, NGFR, NHLRC3, NINL, NIPA2, NIPBL, NIPSNAP2, NKAIN1, NKAIN3, NKAIN4, NLGN1, NLGN4X, NME4, NME7, NMNAT2, NMU, NNAT, NNT, NOL4, NOP58, NOPCHAP1, NOTCH2, NOX4, NPEPPS, NRCAM, NRDC, NREP, NRF1, NRG1, NRG3, NRXN1, NSD1, NSD2, NSD3, NSL1, NSRP1, NSUN2, NSUN3, NSUN6, NT5C, NT5C3A, NTN1, NTN4, NTRK3, NUBPL, NUCKS1, NUCLEOLIN, NUDCD3, NUF2, NUP160, NUP205, NUP214, NUSAP1, NVL, OBSCN, OCIAD1, ODAD2, ODC1, OGA, OGDH, OGT, OLA1, OLFM3, ONECUT2, OPA1, OPCML, OPHN1, ORC2, ORC3, ORC5, OSBPL1A, OSBPL2, OSBPL3, OTUD7A, PABPC1, PACRG, PACRGL, PAFAH1B3, PAIP2, PAK1, PAK2, PAK3, PAM, PAN3, PAPSS1, PARP1, PARP4, PARPBP, PAX3, PAX6, PAXBP1, PAXIP1, PAXX, PBX3, PBX4, PCBP2, PCBP3, PCBP4, PCCA, PCDH11X, PCDH17, PCDHB2, PCGF3, PCM1, PCMTD1, PCMTD2, PCNP, PCNT, PCNX1, PCNX2, PDCD10, PDCD6, PDE10A, PDE1A, PDE1C, PDE3B, PDE4D, PDE5A, PDE7A, PDGFC, PDHX, PDIA5, PDLIM3, PDS5A, PDS5B, PDSS2, PELI2, PFDN5, PGAP1, PGM1, PHACTR4, PHC3, PHF14, PHF20, PHF20L1, PHF21A, PHF21B, PHIP, PHKA2, PHTF1, PHYHIPL, PHYKPL, PI4K2B, PIAS1, PIAS2, PIBF1, PIGL, PIGN, PIGX, PIK3C2A, PIK3C3, PIK3R3, PILRB, PJA2, PKIA, PKM, PKN2, PKNOX1, PLCG1, PLCH1, PLCH2, PLCL2, PLCXD1, PLEKHA6, PLPPR1, PLSCR4, PLXNA3, PLXNC1, PMS1, PNISR, PNN, PNPLA8, PODXL2, POGZ, POLA1, POLD2, POLDIP3, POLE, POLH, POLQ, POLR1D, POLR3A, PON2, POT1, POU2F1, PPA2, PPHLN1, PPIA, PPIL2, PPIL6, PPIP5K2, PPM1E, PPM1H, PPM1L, PPP1CB, PPP1R12B, PPP1R17, PPP1R9A, PPP2R1A, PPP2R2A, PPP2R2C, PPP2R3A, PPP3CA, PPP4R3B, PPP5C, PPP6R2, PPP6R3, PPWD1, PRC1, PRDM2, PREP, PREPL, PREX1, PRIM2, PRKAA2, PRKACB, PRKAG2, PRKCA, PRKD3, PRKG1, PRKRIP1, PRLR, PRMT3, PROSER1, PRP4K, PRPF3, PRPF40A, PRPF40B, PRPF6, PRPSAP1, PRRC2A, PRRT2, PRTFDC1, PRTG, PSD, PSD3, PSIP1, PSMB7, PSMF1, PSMG2, PSMG4, PSPC1, PTAR1, PTBP2, PTCH1, PTCH2, PTMS, PTOV1, PTPN11, PTPN3, PTPN4, PTPRA, PTPRD, PTPRK, PTPRN2, PTPRS, PUM1, PUM2, PUM3, PURB, PUS7, PWWP2A, PXDN, QSER1, QTMAN, QTRT1, R3HDM2, RAB10, RAB11FIP3, RAB18, RAB28, RAB3GAP2, RAB6B, RAB8B, RAD18, RALBP1, RALGAPA2, RALYL, RANBP17, RANBP9, RAP1GAP2, RAP1GDS1, RAPGEF1, RAPGEF2, RASA1, RASA2, RASGEF1B, RASGEF1C, RAVER2, RB1, RB1CC1, RBFOX3, RBL1, RBM12B, RBM28, RBM33, RBM4, RBM41, RBMX, RBPJ, RC3H1, RCC2, RCL1, RCN1, RCN2, RCOR3, RDX, RELN, REV3L, REX1BD, RFC3, RFC4, RFTN2, RFX3, RFX7, RGMB, RGS20, RGS22, RGS7, RHOBTB1, RHOJ, RHOT2, RIC1, RICTOR, RIF1, RIMS1, RIMS2, RIOK3, RIOX2, RIPOR2, RNF13, RNF130, RNF144A, RNF168, RNF169, RNF19A, RNF220, RNF38, RNF4, RNF44, RNPC3, RNPS1, ROBO1, ROBO2, ROCK2, ROR1, RPL11, RPL13A, RPL34, RPRD1A, RPRD2, RPS3A, RPS6KA2, RPS6KA3, RPS6KA6, RPS6KC1, RPTOR, RRP15, RSRC1, RSU1, RTKN2, RTN3, RTN4, RTTN, RUFY2, RUNX1T1, RUVBL1, RUVBL2, RYK, RYR3, SAE1, SAFB, SAMTOR, SAT2, SATB2, SBNO1, SBSPON, SCAF11, SCAF8, SCAI, SCAMP1, SCARB2, SCFD2, SCLT1, SCMH1, SCML2, SCN8A, SDC2, SEC22A, SEC24B, SEC62, SECISBP2, SELENOI, SEMA6A, SEMA6D, SENP5, SENP7, SEPHS1, SEPTIN10, SEPTIN7, SERP1, SET, SETBP1, SETDB1, SEZ6L, SF1, SF3A3, SFPQ, SFRP1, SFXN1, SFXN4, SGCD, SH3GL2, SH3GLB1, SH3PXD2A, SH3RF3, SH3YL1, SHOC2, SHPRH, SIMC1, SIN3A, SINHCAF, SIPA1L3, SKA2, SKAP2, SKIC3, SLC16A10, SLC16A9, SLC25A12, SLC25A13, SLC25A36, SLC26A3, SLC2A4RG, SLC30A6, SLC35D2, SLC35E2B, SLC35F3, SLC35F5, SLC35G2, SLC36A4, SLC37A3, SLC38A1, SLC39A10, SLC44A2, SLC4A4, SLC4A8, SLC6A15, SLC71A1, SLC8A1, SLC9B2, SLCO2A1, SLCO2B1, SLF1, SLIT2, SLITRK1, SLTM, SMAD1, SMAD2, SMAD5, SMARCA1, SMARCA2, SMARCAD1, SMARCB1, SMARCC1, SMC4, SMC5, SMCHD1, SMS, SMYD3, SNAP25, SNAP91, SND1, SNRNP70, SNRPA, SNRPD2, SNTG2, SNX1, SNX13, SOD2, SON, SOS1, SOX2, SOX4, SP3, SP4, SPAG16, SPAG9, SPAST, SPC25, SPECC1, SPEF2, SPEN, SPG7, SPHK1, SPHKAP, SPICE1, SPIDR, SPIRE1, SPNS2, SPX, SRD5A1, SREBF2, SREK1, SRFBP1, SRGAP1, SRGAP2, SRPK2, SRRM4, SRRT, SRSF1, SRSF11, SRSF2, SRSF4, SRSF6, SSB, SSBP1, SSBP2, SSBP3, ST13, ST18, ST3GAL3, ST6GAL1, ST7, ST8SIA1, ST8SIA3, STAG1, STAG2, STAM, STK25, STK33, STK39, STMN1, STMN2, STMP1, STRBP, STRN3, STT3B, STXBP1, STXBP4, STXBP5L, SUB1, SUCLA2, SUDS3, SUGCT, SUMF1, SUMF2, SUN2, SUPT3H, SUPV3L1, SUSD4, SV2B, SYMPK, SYNCRIP, SYNDIG1, SYNGAP1, SYT1, SYT14, SYT7, TAF1D, TAF4B, TAF7, TAFA5, TAGLN3, TARS3, TASOR2, TAX1BP1, TBC1D1, TBC1D14, TBC1D15, TBC1D30, TBC1D32, TBCA, TBCK, TBL1X, TBL1XR1, TCAF1, TCEA3, TCERG1, TCERG1L, TCF20, TCF7L2, TCP11L1, TCTN1, TEAD1, TELO2, TENM3, TENT4A, TERF1, TET1, TEX14, TEX9, TFCP2, TFDP2, TFG, TGFB2, THADA, THAP6, THOC1, THOC3, THRAP3, THSD7A, THUMPD2, TIAL1, TIAM1, TIMM44, TIMMDC1, TIPIN, TLK1, TM9SF3, TMA16, TMCC1, TMED4, TMEM108, TMEM120B, TMEM131, TMEM131L, TMEM135, TMEM144, TMEM145, TMEM161B, TMEM165, TMEM168, TMEM178B, TMEM184B, TMEM59L, TMPO, TMSB15B, TMTC4, TNIK, TNPO1, TNPO2, TNPO3, TNRC6C, TOM1L1, TOPBP1, TOX3, TP53BP1, TPD52, TPR, TPRG1, TPST1, TPX2, TRA2B, TRABD, TRAF5, TRAPPC9, TRHDE, TRIM44, TRIO, TRIR, TRMT61B, TRMT9B, TROAP, TRPC1, TRPC4AP, TRPM3, TRPM7, TRRAP, TSC22D2, TSEN2, TSEN54, TSPAN18, TSTD2, TTBK2, TTC1, TTC14, TTC17, TTC21B, TTLL7, TUBA1A, TUBB, TUFM, TULP3, TUSC3, TUT4, TXNDC16, TYW1, U2SURP, UBA2, UBA5, UBAP2, UBAP2L, UBE2B, UBE2D3, UBE2E3, UBE2G2, UBE2K, UBE2N, UBE2O, UBE2Q2, UBE2QL1, UBE3C, UBE3D, UBN2, UBR3, UBR5, UBXN2A, UBXN4, UBXN7, UCK2, UGGT2, UGT8, ULK1, UMPS, UNC13C, UNC5C, UNC80, UNK, UPF2, UPF3A, UPP2, UQCC1, UQCC2, URI1, USP12, USP13, USP14, USP24, USP34, USP37, USP48, USP9X, UTY, VDAC3, VKORC1L1, VPS13A, VPS13C, VPS37B, VPS50, VSIG10, VSTM4, VWA8, WAC, WASF3, WASL, WDFY2, WDFY3, WDPCP, WDR17, WDR19, WDR33, WDR35, WDR43, WDR72, WRN, WWOX, WWTR1, XKR4, XKR6, XPO1, XPO4, XPO5, XPO7, XRCC2, XRCC5, XRN1, XRN2, YBX1, YEATS2, YLPM1, YPEL1, YTHDC1, YWHAQ, YWHAZ, ZBED3, ZBTB10, ZBTB18, ZBTB20, ZBTB35, ZBTB37, ZBTB40, ZBTB44, ZC2HC1A, ZC3H15, ZC3H8, ZCCHC7, ZDHHC21, ZEB2, ZFR, ZFTRAF1, ZFYVE27, ZGRF1, ZIC1, ZIC4, ZKSCAN1, ZMYM1, ZMYM2, ZMYND8, ZNF100, ZNF107, ZNF121, ZNF138, ZNF141, ZNF146, ZNF148, ZNF226, ZNF235, ZNF248, ZNF253, ZNF260, ZNF280D, ZNF326, ZNF337, ZNF33B, ZNF407, ZNF428, ZNF43, ZNF431, ZNF44, ZNF451, ZNF462, ZNF493, ZNF519, ZNF521, ZNF532, ZNF536, ZNF566, ZNF586, ZNF606, ZNF608, ZNF609, ZNF644, ZNF66, ZNF677, ZNF680, ZNF682, ZNF704, ZNF706, ZNF711, ZNF714, ZNF730, ZNF736, ZNF766, ZNF780B, ZNF800, ZNF827, ZNF85, ZNF862, ZNF875, ZNF91, ZNRF2, ZNRF3, ZRANB3, ZSCAN30, ZWINT, ZXDC, ZZZ3
